Gene lists read by software from the paper's tables and supplementary files (Rummagene). Names were converted to human gene symbols, whatever the organism studied; row order is not kept.

Genes (16): CTSB HSP90AB1 PSME1 HLA-A HSPA8 HSPA1A TAP1 PDIA3 HLA-E CANX HSP90AA1 CALR PSME2 HSPA5 HSPA4 HLA-B
Column: ao0c01776.nxml--gene_name
Caption: especially two HSP90 (HSP90AA1 and HSP90AB1), HLA-E, and CANX upregulated (≥1.5-fold) in AS patients (**Table 2**)  DEPs in the Antigen Processing and Presentation Signal PathwayaHSP90AB1CANXCTSBHSP90AA1HSPA4CALRPSME1PSME2PDIA3TAP1HSPA5HSPA1AHLA-EHLA-BHSPA8HLA-A

Paper: PMC7439379
